Paper: PMC3679129
Gene lists read by software from the paper's tables and supplementary files (Rummagene). Names were converted to human gene symbols, whatever the organism studied; row order is not kept.

Column: pone.0065467.pdf-1-Descriptive
Genes (6): DIO3, MAB21L3, UBA7, ACKR2, RLN2, DIO2
